Paper: PMC2992886
Gene lists read by software from the paper's tables and supplementary files (Rummagene). Names were converted to human gene symbols, whatever the organism studied; row order is not kept.

Column: v1.xml-Table_1-Gene
Genes (24): ATG16L1, BANK1, BLK, CD40, CTLA4, ERAP1, IFIH1, IL12B, IL23R, IL2RA, IL7R, INS, IRF5, IRGM, ITGAM, NKX2-3, PADI4, PTPN2, PTPN22, REL, STAT4, TNFAIP3, TRAF1, TSHR
